Paper: PMC11305288
Source: Rummagene, which extracts columns of genes from supplementary tables. Genes are given as human symbols even where the study used another organism, and not in the table's order.

Column: main.nxml-Table_2-Indicator
Genes (9): C4A C3 C5 C6 C9 C12orf57 PLEKHM1 C2 C7

Column: main.nxml-Table_3-Index
Genes (7): C7 C4A C3 C12orf57 C6 C5 C2

Column: main.nxml-Table_4-Drying_method
Genes (8): C3 C5 C6 C7 C2 C9 C12orf57 C4A
